Gene lists read by software from the paper's tables and supplementary files (Rummagene). Names were converted to human gene symbols, whatever the organism studied; row order is not kept.

Genes (5): AKT1, CASP3, HSP90AA1, IL6, JUN
Column: WJCC-12-3105.nxml-Table_1-Target

Paper: PMC11185383
